Gene lists read by software from the paper's tables and supplementary files (Rummagene). Names were converted to human gene symbols, whatever the organism studied; row order is not kept.

Genes (19): APOA1, CA9, CLDN6, DEFB126, FABP6, FGF17, FXYD4, FXYD7, H3C11, LHX1, MAL, NPW, NUPR2, PCP4, PDCL2, PRSS1, SAMD11, SIX3, SMIM24
Column: DM2021-5350232.nxml--Genes
Caption: To identify CXCR**2**  The downregulated CXCR2-relevant genes ranked by |log2fold change|PCP4APOA1CLDN6FXYD4FGF17SMIM24SIX3MALFXYD7LHX1PDCL2NUPR2SAMD11FABP6NPWCA9H3C11PRSS1DEFB126

Paper: PMC8626184
